Paper: PMC12135089
Gene lists read by software from the paper's tables and supplementary files (Rummagene). Names were converted to human gene symbols, whatever the organism studied; row order is not kept.

Column: IDRD_32_2512620.nxml-Table_1-Batch; IDRD_32_2512620.nxml-Table_2-Batch
Genes (7): ATP5PF, F2, F3, F5, F7, F8, F9
